Gene lists read by software from the paper's tables and supplementary files (Rummagene). Names were converted to human gene symbols, whatever the organism studied; row order is not kept.

Genes (16): BCL2 IFI27 PRDM1 FOXP1 CR2 TP53 LMO2 BAX LGALS3 MMP9 TNFRSF8 BCL6 MME SPN CD44 SKP2
Column: v1.xml-Table_2-Tumor_marker

Paper: PMC4378903
